Paper: PMC9390963
Source: Rummagene, which extracts columns of genes from supplementary tables. Genes are given as human symbols even where the study used another organism, and not in the table's order.

Column: 41467_2022_32567_MOESM8_ESM.xlsx-Data_S5-Human_gene_name
Caption: complete on/fast-off IFN gene signature mapped to human orthologs is given in Supplementary Data **5**  Supplementary Data 5
Genes (106): ADAR, APOL6, B2M, BATF2, BST2, C1R, C1S, CARD16, CASP1, CASP7, CCL2, CCL7, CD274, CD40, CDKN1A, CFB, CXCL10, CXCL11, CXCL9, DDX60, DHX58, EIF2AK2, FAS, FCGR1A, GBP2, GBP6, GCH1, GZMA, HERC6, IDO1, IFI35, IFI44, IFI44L, IFIH1, IFIT2, IFIT3, IFITM1, IFITM2, IFITM3, IL15, IRF1, IRF7, IRF9, ISG15, ISG20, LAP3, LY6E, LYSMD2, MOV10, MVP, MX1, MYD88, NAMPT, NLRC5, NMI, NUB1, OAS1, OAS2, OAS3, OASL, OGFR, PARP12, PARP14, PARP9, PFKP, PIM1, PLA2G4A, PLSCR1, PML, PNP, PSMA2, PSMA3, PSMB10, PSMB2, PSMB8, PSMB9, PSME1, PSME2, RIGI, RIPK1, RIPK2, RNF31, RSAD2, RTP4, SAMD9L, SAMHD1, SECTM1, SOCS1, SOD2, SPPL2A, ST3GAL5, STAT1, STAT2, TAP1, TAPBP, TMEM140, TRIM21, TRIM5, UBA7, UBE2L6, UPP1, USP18, WARS1, XAF1, ZBP1, ZNFX1

Column: 41467_2022_32567_MOESM11_ESM.xlsx-Stimulated_T_Cel-NAME
Caption: IFNβ, Resting, Th17, Th2, Th1, Th0, iTreg to generate the reference file (Supplementary Data **8**)  Supplementary Data 8
Genes (161): A2M, ABCC3, ADAMDEC1, ALPK2, ANXA10, ANXA3, ANXA8, ART3, ASCL1, ATP6V0A4, ATP6V0D2, BARX2, BCAR3, BCL2L14, C10orf67, CACNA1I, CALD1, CCL17, CCL20, CCR1, CD163, CD38, CES1, CHST3, CLDN1, CLDN5, CLEC17A, CLMB, CMKLR1, CMPK2, COL15A1, COL6A3, CRH, CXCL10, CXCL11, CXCL12, CXCL13, CYBB, CYP27A1, DHRS2, DMRT1, DOC2B, DOK5, DPEP2, DRD3, DSC1, EDAR, ENPP1, ERICH3, FBXO17, FCN1, FCRL4, FNBP1L, FNDC9, FOXA1, FPR3, GAD1, GASK1B, GPA33, GPNMB, GPR161, GRHL3, GZMB, HELZ2, HERC5, HERC6, HRH1, HS3ST2, HSD11B1, IFI27, IFI44, IFI44L, IFI6, IFIT1, IFIT1B, IFIT3, IFNG, IL10, IL17F, IL1R2, IL2, IL21, IL22, IL23R, IL31, IL9, INAVA, INSM1, ISG15, JCAD, KIF1A, KLF2, KRT1, KRT72, KRT73, LIF, LILRB2, LILRB4, LPL, LYZ, MAFB, MAOA, MAOB, MMP2, MMP9, MPEG1, MX1, MX2, MYO3B, NEXN, NGEF, NIPAL4, NKAIN1, NOG, NPPC, NT5C1A, NTRK3, OAS1, OAS3, OASL, OCM, OTOF, PITX3, PLA2G7, PLPP3, PLSCR1, PPP1R14A, PRG4, PTGIS, PTHLH, RAB7B, RSAD2, RUBCNL, RUFY4, S100A2, SEMA6B, SIAH3, SIGLEC12, SLC26A4, SLCO2B1, SPAG6, SPATS2L, STAB1, STEAP1, STRIP2, SYN1, TDRD6, TGFBI, THY1, TINAGL1, TLR3, TLR7, TNFRSF8, TNFSF10, USP18, VIPR1, VSIG1, WDR64, WNT7A, XAF1, ZBP1

Column: 41467_2022_32567_MOESM6_ESM.xlsx-AB1_TCseq-gene
Caption: between AB1 and Renca was performed for cluster 1 (a), cluster 2 (b), cluster **3**  Supplementary Data 3
Genes (2264): A2M, A4GNT, ABCA1, ABCA2, ABCA7, ABCB9, ABCC3, ABCD1, ABCG1, ABHD14A, ABI3, ABLIM1, ABTB2, ACAP1, ACOD1, ACOT6, ACOX3, ACP2, ACP3, ACSBG1, ACSF2, ACSL1, ACSM3, ACSS1, ACSS3, ACVRL1, ADA, ADAM19, ADAM22, ADAMTS1, ADAMTSL3, ADAMTSL5, ADAP1, ADAP2, ADARB1, ADCY1, ADCY7, ADGB, ADGRA3, ADGRB2, ADGRE5, ADGRF3, ADGRG2, ADGRG3, ADGRG5, ADGRL2, ADGRL3, ADGRV1, ADH7, ADORA3, AFF3, AGBL2, AGO4, AGTRAP, AHI1, AHNAK2, AHRR, AICDA, AIF1, AIM2, AK5, AK8, AKNA, ALDH1B1, ALDH1L2, ALDH3A1, ALOX5AP, ALPK1, ALPL, ALS2CL, AMDHD1, AMDHD2, AMOT, AMOTL1, AMPD3, AMZ1, ANGPTL2, ANGPTL7, ANK3, ANKLE1, ANKRD13B, ANKRD29, ANKRD34A, ANKRD42, ANKRD44, ANKS1B, ANLN, ANPEP, ANTXR1, ANXA8, AOX1, AP1S3, APBB1, APC2, APEX1, APOC1, APOE, APOL6, AQP9, AR, ARAP1, ARG2, ARHGAP11A, ARHGAP15, ARHGAP17, ARHGAP24, ARHGAP25, ARHGAP26, ARHGAP27, ARHGAP28, ARHGAP30, ARHGAP32, ARHGAP33, ARHGAP4, ARHGAP42, ARHGEF1, ARHGEF16, ARHGEF17, ARHGEF19, ARHGEF39, ARHGEF40, ARHGEF6, ARID3B, ARID5A, ARL4D, ARL5C, ARMC3, ARMC7, ARMCX2, ARRB2, ARRDC1, ARRDC4, ARSJ, ARTN, ASAP2, ASF1B, ASGR1, ASGR2, ASNS, ASPA, ASPM, ASPN, ASRGL1, ASS1, ATCAY, ATF3, ATF5, ATP13A2, ATP1A3, ATP1B1, ATP1B3, ATP2A3, ATP2B2, ATP6V0E2, ATP6V1G2, ATP8A1, ATP8B4, AUNIP, AURKA, AURKB, AVPR2, AWAT1, B3GALT4, B3GALT5, B3GNT5, B3GNT8, B3GNT9, B4GALT2, B9D1, BACH2, BAG2, BAIAP2L1, BANK1, BARD1, BATF, BATF2, BATF3, BCAR3, BCAT1, BCL11A, BCL11B, BCL2L11, BCL2L14, BCL6B, BCO2, BDNF, BEGAIN, BEND6, BGN, BICD1, BIN2, BIRC3, BIRC5, BLVRB, BMAL2, BMP2, BMP4, BMPR1A, BNC2, BOC, BOK, BPGM, BRCA1, BRI3, BRIP1, BSN, BSPRY, BST1, BTC, BTG2, BTLA, BTNL2, BUB1, BUB1B, C1QA, C1QB, C1QC, C1QTNF3, C1RL, C3, C4A, C4B, C6, CACHD1, CACNA1C, CACNA1E, CACNA1H, CACNA2D1, CACNA2D2, CACNA2D4, CACNB2, CACNB4, CACNG8, CALD1, CALML4, CALU, CAMK1D, CAMK2N2, CAMTA2, CAPRIN2, CAPS2, CARD11, CARD9, CARMIL1, CARMIL2, CASS4, CATIP, CAV1, CAV2, CBFA2T3, CBX2, CBX5, CBX6, CC2D2A, CCDC120, CCDC136, CCDC146, CCDC148, CCDC149, CCDC170, CCDC18, CCDC30, CCDC68, CCDC69, CCDC92, CCL1, CCL2, CCL22, CCL3, CCL4, CCL5, CCL7, CCL8, CCNA2, CCNB1, CCNB2, CCND1, CCNE2, CCR2, CCR5, CCR7, CCR8, CCR9, CCRL2, CD101, CD160, CD163L1, CD180, CD19, CD2, CD200R1, CD200R1L, CD22, CD226, CD24, CD247, CD27, CD274, CD28, CD300A, CD300C, CD300LB, CD300LD, CD300LF, CD302, CD34, CD37, CD38, CD3D, CD3E, CD3G, CD4, CD40, CD40LG, CD48, CD52, CD53, CD6, CD69, CD7, CD79A, CD79B, CD81, CD82, CD84, CD86, CD8A, CD8B, CD9, CD96, CDC20, CDC42BPA, CDC42SE2, CDC45, CDC6, CDCA2, CDCA3, CDCA5, CDCA7, CDCA8, CDH2, CDH22, CDH23, CDH26, CDK1, CDK14, CDKL5, CDKN2A, CDKN2C, CDR2, CDS1, CEACAM16, CEACAM19, CEBPA, CEBPB, CELF5, CELSR3, CEMIP, CENPE, CENPF, CENPH, CENPI, CENPN, CENPW, CEP112, CEP126, CEP89, CERK, CERS4, CERS6, CES4A, CFAP100, CFAP126, CFAP43, CFAP69, CFAP77, CFB, CFP, CGNL1, CHAC1, CHAD, CHD7, CHDH, CHEK1, CHN1, CHN2, CHRD, CHRM3, CHRNE, CHST4, CIB2, CIBAR1, CISH, CITED4, CKAP2, CKAP2L, CKAP4, CKS1B, CKS2, CLCA1, CLCN2, CLCN7, CLDND2, CLEC12A, CLEC1B, CLEC4D, CLEC4E, CLEC5A, CLEC6A, CLEC7A, CLIP3, CLNK, CLSPN, CLSTN3, CMKLR1, CMTM7, CNP, CNR2, CNTNAP1, COL11A1, COL11A2, COL13A1, COL17A1, COL20A1, COL4A5, COL5A2, COL8A1, COL8A2, COLQ, COMP, COPZ2, CORO1A, CORO2A, CORO7, COTL1, COX4I2, CP, CPA3, CPA6, CPE, CPED1, CPLX2, CPNE4, CPNE5, CPNE7, CPNE8, CPT1C, CRABP1, CRABP2, CRACR2A, CREB3L2, CREG1, CREG2, CREM, CRLF1, CRLF3, CRMP1, CRTAM, CRYZ, CSF1R, CSF2, CSF3, CSF3R, CSRNP1, CST7, CTF1, CTH, CTLA4, CTNNAL1, CTSC, CTSE, CTSH, CTSS, CTSZ, CTTN, CUL7, CUX1, CX3CL1, CX3CR1, CXCL1, CXCL10, CXCL11, CXCL13, CXCL16, CXCL2, CXCL3, CXCL5, CXCL9, CXCR2, CXCR3, CXCR4, CXCR5, CXCR6, CYB561D1, CYB5R3, CYBA, CYBB, CYFIP2, CYP11A1, CYP27A1, CYP27B1, CYP2U1, CYP51A1, CYTH1, CYTIP, DACT3, DAGLB, DAP, DAPK2, DBX2, DCBLD2, DCLRE1C, DCTD, DCUN1D4, DDAH2, DDB2, DDC, DDHD1, DDIAS, DDR2, DDX43, DEDD2, DENND2D, DENND3, DENND4A, DENND4B, DEPDC1, DEPDC1B, DGAT2, DGKK, DGKZ, DHCR24, DHDH, DHRS9, DIAPH1, DIO3, DIP2B, DIP2C, DIXDC1, DKK2, DKK3, DKKL1, DLG3, DLG5, DLGAP1, DLGAP3, DLGAP5, DLX1, DLX2, DMRTA1, DMRTA2, DMWD, DMXL2, DNAAF3, DNAH2, DNAI3, DNAI7, DNAJB13, DNAJB5, DNAJC12, DNAJC21, DNAJC22, DNAL1, DNASE1L3, DNASE2, DNM1, DOCK10, DOCK2, DOCK7, DOK2, DPEP3, DPF1, DPP4, DPYSL3, DRAM1, DRD2, DSCAM, DSCC1, DTL, DTX1, DTX3L, DUSP2, DUSP4, DUSP5, DUT, DYRK4, DZANK1, DZIP1L, E2F7, E2F8, ECE2, ECHDC3, ECT2, EDIL3, EEIG1, EEPD1, EFCAB7, EFEMP1, EFHD2, EFNA4, EFNA5, EGFL8, EGR2, EHBP1, EHD2, EHD3, EIF4E3, EIF5A2, ELAVL2, ELMO1, ELOVL6, EMB, EME1, EMID1, EML1, EMP1, EMP2, EMX2, ENO4, ENPP1, ENPP2, ENTPD1, ENTREP2, EOMES, EPB41, EPB41L1, EPB41L3, EPGN, EPHA2, EPHA7, EPHB2, EPHB3, EPHX1, EPN2, EPS8, EPS8L2, ERBB2, ERBB3, ERC2, ERCC1, ERCC6L, ERI2, ERICH2, ERV3-1, ESCO2, ESPN, ESR1, ETNK2, ETS1, ETV1, ETV3, ETV4, EVA1C, EVC, EVC2, EVI2A, EXO1, EXT1, EYA2, F10, F2RL2, F9, FA2H, FAAH, FABP5, FADS6, FAH, FAHD2A, FAM107B, FAM110B, FAM117A, FAM124B, FAM171A2, FAM174A, FAM174B, FAM184A, FAM187B, FAM217B, FAM221A, FAM222A, FAM227A, FAM53B, FAM78A, FAM89A, FANCD2, FANCI, FAR2, FARP1, FASLG, FAT1, FAXC, FBLIM1, FBRSL1, FBXL5, FBXO17, FBXO27, FBXO5, FBXW10, FCAMR, FCER1A, FCER1G, FCGR1A, FCGR2B, FCHO1, FCRL1, FCRL6, FCRLA, FDPS, FES, FEZ1, FFAR1, FGD1, FGD2, FGD4, FGF10, FGF13, FGF14, FGF2, FGF7, FGFR2, FGL2, FGR, FHIP1A, FHL2, FIBCD1, FIGNL1, FKBP10, FKBP4, FLI1, FLNB, FLNC, FLT3, FMNL1, FMO5, FN1, FNBP1, FNDC9, FOS, FOSB, FOXC1, FOXC2, FOXD1, FOXF1, FOXF2, FOXG1, FOXJ1, FOXL1, FOXM1, FOXR1, FOXRED2, FPR1, FPR2, FPR3, FRAT1, FRK, FRMD4B, FRMD5, FRMPD1, FSBP, FSD1L, FSTL1, FSTL3, FUCA2, FUT7, FYB1, FYN, FZD2, FZD5, G0S2, GAB3, GABBR2, GALNT3, GALNT6, GAP43, GARIN1B, GARIN3, GAS1, GAS2, GATA2, GATA3, GATA4, GATM, GBGT1, GBP2, GBP3, GBP4, GBP5, GBP6, GBP7, GCA, GCHFR, GCSAM, GDF3, GDF9, GDPD1, GEMIN6, GFI1, GGCT, GGCX, GGN, GHR, GIMAP1, GIMAP4, GIMAP5, GIMAP6, GIMAP7, GIMAP8, GINS1, GINS2, GK, GLI3, GLIS2, GLRX, GLT8D2, GLTP, GLUL, GM2A, GMDS, GMFG, GMIP, GNA12, GNA15, GNAO1, GNAZ, GNG2, GNG4, GNG8, GNGT2, GNPDA2, GPAT2, GPC2, GPC4, GPR157, GPR160, GPR161, GPR162, GPR171, GPR173, GPR174, GPR33, GPR35, GPR55, GPR63, GPR68, GPR82, GPR83, GPR85, GPRASP3, GPRC5B, GPRIN3, GPSM2, GPSM3, GRAMD1B, GRAMD1C, GRAP, GRB2, GREB1, GREM1, GRIN2D, GRIN3A, GRK2, GRM6, GRM7, GRM8, GRPR, GSS, GSTK1, GSTM2, GSTO1, GSTO2, GULP1, GZMK, HAL, HAO1, HAPLN4, HAVCR1, HAVCR2, HCAR2, HCK, HCLS1, HCN1, HCN3, HCST, HDC, HEATR9, HECTD2, HEMGN, HEPACAM2, HERC3, HERC6, HGF, HGFAC, HHAT, HHEX, HIC1, HID1, HIF1A, HIP1R, HIPK4, HIRIP3, HJURP, HK3, HMCN1, HMGA2, HMGB3, HMGN3, HMMR, HMX2, HOOK1, HOPX, HOXA10, HOXA11, HOXA2, HOXA3, HOXA5, HOXA6, HOXA7, HOXA9, HOXB5, HOXB7, HOXC10, HOXC4, HOXC5, HOXC6, HOXC9, HOXD10, HOXD11, HOXD13, HOXD3, HPGDS, HPN, HPSE, HPX, HRH2, HS3ST3A1, HS3ST3B1, HS3ST5, HS6ST2, HSD11B1, HSD17B7, HSF4, HSH2D, HSPA1A, HSPA1B, HSPA4L, HTATIP2, HTR1B, HTR7, HTRA4, HVCN1, ICA1, ICA1L, ICAM1, ICOS, ID3, IDI1, IDO1, IDO2, IER5, IER5L, IFI44L, IFITM1, IFITM10, IFNAR2, IFNGR1, IFT56, IFT74, IFT81, IGF2BP1, IGF2BP2, IGF2BP3, IGF2R, IGFBP6, IGSF10, IGSF23, IGSF3, IGSF5, IGSF6, IGSF9B, IHO1, IKBIP, IKBKE, IKZF1, IKZF2, IKZF3, IKZF4, IL10, IL10RA, IL10RB, IL11, IL12A, IL12B, IL12RB1, IL12RB2, IL13RA2, IL15RA, IL17RC, IL18BP, IL18R1, IL18RAP, IL1A, IL1B, IL1R2, IL1RN, IL21, IL21R, IL22RA2, IL23R, IL27, IL27RA, IL2RA, IL2RG, IL36G, IL6, IL9R, ILDR1, INHA, INPP4B, INPP5D, INPP5J, INSM1, INSRR, IPCEF1, IQGAP3, IRAG1, IRAG2, IRAK2, IRAK3, IRF1, IRF2, IRF4, IRF5, IRF7, IRF8, IRGM, IRS1, IRX1, ISL1, ISL2, ISLR2, ISM1, ITGA10, ITGA4, ITGA9, ITGAD, ITGAE, ITGAL, ITGAM, ITGAX, ITGB2, ITGB5, ITGB7, ITGB8, ITGBL1, ITIH2, ITK, ITLN1, ITPKA, ITPKB, IZUMO1R, JAKMIP1, JAZF1, JRK, JUND, KALRN, KANK1, KANK2, KCNA2, KCNA3, KCNAB1, KCNAB2, KCNC1, KCNF1, KCNH2, KCNH7, KCNIP2, KCNJ10, KCNJ9, KCNK2, KCNMB4, KCTD12, KCTD15, KCTD19, KDM4D, KDM6B, KIF14, KIF18A, KIF18B, KIF19, KIF1A, KIF21B, KIF22, KIF23, KIF2C, KIF4A, KIF7, KIFC1, KIRREL1, KIRREL3, KIT, KLC3, KLF8, KLHDC8A, KLHL23, KLHL35, KLHL36, KLHL6, KLK1, KLK4, KLK8, KLRC1, KLRC2, KLRC3, KLRD1, KLRG1, KLRK1, KNDC1, KNL1, KNSTRN, KNTC1, KPNA2, KRT79, KSR1, KSR2, KYNU, LACC1, LAG3, LAIR1, LAMB1, LAMB3, LANCL3, LAPTM5, LAT, LAT2, LAX1, LAYN, LCA5L, LCK, LCN2, LCP1, LCP2, LEF1, LFNG, LGALS7, LGR6, LHFPL3, LHX9, LILRA5, LILRA6, LIMD2, LIN28B, LINGO1, LIPT1, LIX1L, LLGL2, LMNB2, LMNTD2, LMO1, LMO2, LMO7, LMTK1, LMTK3, LOXL3, LPAR1, LPAR3, LPAR5, LPAR6, LPCAT2, LRCH2, LRCH4, LRFN1, LRFN4, LRIG1, LRP11, LRP5, LRRC25, LRRC27, LRRC4, LRRC63, LRRC8E, LRRIQ3, LSMEM2, LSR, LST1, LTA, LTB, LTB4R, LTBP1, LTBP2, LTBP4, LTC4S, LTF, LTK, LURAP1L, LUZP4, LY6S, LY9, LYN, LYNX1, LZTS1, MAB21L3, MACROD2, MAD2L1, MADD, MAF, MAFB, MAG, MAGED1, MAJIN, MALT1, MAN1C1, MAN2B1, MANEAL, MANSC1, MAOA, MAP10, MAP1A, MAP3K1, MAP3K8, MAP4K1, MAP4K2, MAP6, MAP9, MAPK10, MAPKAPK3, MARCKS, MARCKSL1, MARCO, MARVELD1, MAST1, MASTL, MBNL3, MBOAT1, MBP, MCEMP1, MCL1, MCM10, MCM2, MCM5, MCM6, MCM8, MCOLN2, MCOLN3, MCTP2, MECOM, MEDAG, MEIS1, MEIS2, MELK, MERTK, METTL1, METTL24, MEX3A, MFGE8, MFNG, MFSD2A, MFSD6L, MGAM, MGP, MGST1, MGST2, MGST3, MICAL2, MIF4GD, MILR1, MINK1, MIS18BP1, MKI67, MKNK1, MLLT6, MLPH, MMEL1, MMP28, MND1, MOB3B, MOB3C, MOSPD2, MPDZ, MPP4, MPZL1, MPZL2, MRC2, MRGPRF, MRGPRX2, MS4A1, MS4A2, MSANTD3, MSRB1, MSRB3, MST1, MSX1, MTCL1, MTFR1, MTFR2, MTHFD2L, MTMR11, MTUS2, MUC2, MUC20, MUC4, MUC5AC, MXD1, MXRA7, MXRA8, MYB, MYBL1, MYBL2, MYBPC3, MYCBPAP, MYO15A, MYO1F, MYO1G, MYO3B, N4BP2L1, NAAA, NAALAD2, NAALADL2, NABP1, NALF1, NAP1L2, NAP1L3, NAPSA, NAT14, NAV2, NAV3, NBEA, NBEAL2, NCALD, NCAPD2, NCAPG, NCAPH, NCEH1, NCF1, NCF2, NCF4, NCKAP1, NCOA7, NCOR2, NCR1, NCS1, NDC1, NDNF, NDST3, NDST4, NECTIN2, NECTIN3, NEDD4, NEFH, NEIL3, NEK2, NEO1, NETO2, NEURL3, NFAM1, NFATC2, NFE2, NFE2L2, NFE2L3, NFIL3, NFKBID, NGEF, NHERF1, NHSL1, NINJ1, NINL, NIPA1, NIPAL3, NKG7, NLRC3, NLRC5, NLRP12, NLRP3, NMB, NME5, NMNAT2, NOD1, NOD2, NOL3, NOS1AP, NOS2, NPHP1, NPHS2, NPPB, NPR2, NPTXR, NPY5R, NQO1, NR1H3, NR1H4, NR2F1, NR2F2, NR4A3, NRG2, NRGN, NRIP3, NRN1, NRROS, NRXN2, NRXN3, NSG2, NSL1, NTN1, NTN4, NTNG2, NTRK3, NUAK2, NUF2, NUMBL, NUP210, NUP210L, NUPR1, NUSAP1, NXN, NXNL1, NXPH3, NYX, OAS3, OBSL1, ODAD1, ODF2L, OIP5, OPRD1, ORAI2, ORC1, ORM2, OSBP2, OSBPL6, OSCP1, OSGIN1, OSM, OTOS, OTUD7A, OTUD7B, P2RX4, P2RX5, P2RX7, P2RY10, P2RY13, P2RY14, P2RY6, P3H3, P3H4, P4HA3, PACSIN1, PADI2, PAG1, PAK3, PAK6, PALM3, PAM, PANX1, PAPSS1, PAQR7, PARD3, PARP14, PARPBP, PARVA, PARVG, PASK, PATE2, PATJ, PAX5, PAX6, PAX9, PBK, PBX1, PCDH10, PCDH11X, PCDH15, PCDH18, PCDH19, PCDHB12, PCDHB14, PCDHB15, PCDHB16, PCDHB5, PCDHB8, PCDHGA1, PCDHGA11, PCDHGA3, PCDHGC5, PCNX2, PCOLCE, PCYOX1L, PDCD1, PDCD1LG2, PDE10A, PDE11A, PDE1A, PDE4B, PDE4C, PDE4D, PDE6H, PDLIM7, PDZD7, PECR, PELI1, PENK, PFKFB3, PFKFB4, PFN2, PGAP1, PGLYRP1, PHACTR2, PHACTR3, PHF19, PHLDA3, PI15, PIANP, PID1, PIF1, PIGZ, PIK3CD, PIK3CG, PIK3R6, PILRA, PIM1, PIM2, PIP4K2A, PIR, PITPNM1, PKD2, PKIB, PKN1, PKN3, PLA2G15, PLA2G2D, PLA2G3, PLA2G7, PLAC8, PLAG1, PLBD1, PLCB1, PLCB2, PLCD3, PLCG2, PLCH1, PLD3, PLEC, PLEK, PLEKHA4, PLEKHF1, PLEKHH3, PLEKHO2, PLET1, PLK1, PLK4, PLOD2, PLP2, PLPPR4, PLS3, PLXNA3, PLXNB3, PLXNC1, PMEPA1, PMM1, PNMA1, PNPLA7, PNRC1, PODNL1, POLE, POLN, POLQ, POU2AF1, PPFIBP1, PPFIBP2, PPM1H, PPM1J, PPM1L, PPM1N, PPP1R13L, PPP1R16B, PPP1R3B, PPP2R2C, PPT1, PPT2, PRAF2, PRC1, PRDM11, PRDM5, PRDX4, PRDX5, PREX1, PRICKLE2, PRIM1, PRKAR1B, PRKAR2B, PRKCB, PRKCD, PRKCH, PRKCQ, PRKCZ, PRKG1, PRKG2, PRLR, PRM1, PROM1, PROZ, PRR11, PRR5L, PRRG4, PRRT1, PRRT3, PRRX2, PSAP, PSAT1, PSD2, PSD3, PSD4, PSEN2, PSMB8, PSMB9, PSMC3IP, PSRC1, PTAFR, PTCRA, PTER, PTGER2, PTGER4, PTGES, PTGFR, PTGFRN, PTGIS, PTGR1, PTGS1, PTHLH, PTK2B, PTPN13, PTPN14, PTPN18, PTPN6, PTPN7, PTPRC, PTPRCAP, PTPRJ, PTPRN, PTPRO, PTPRQ, PTPRS, PTTG1, PUS7, PVRIG, PYGL, PYGO1, QPRT, QRFP, RAB11FIP1, RAB11FIP4, RAB19, RAB20, RAB23, RAB26, RAB27A, RAB37, RAB39B, RAB43, RAB44, RAB7B, RAB8B, RABGAP1L, RACGAP1, RAD51, RAD51AP1, RAD51C, RAD54B, RAD54L, RAET1E, RALGAPA2, RALGDS, RALGPS1, RALGPS2, RAMP1, RAMP3, RAP1GAP, RAP1GAP2, RAPSN, RARA, RARG, RARRES1, RASA4, RASAL1, RASAL3, RASGEF1A, RASGRF2, RASGRP1, RASGRP2, RASGRP4, RASL11B, RASSF2, RASSF4, RASSF5, RASSF8, RAVER2, RBL2, RBM38, RBM47, RBP1, RBP2, RBPMS2, RCSD1, RD3, RDH10, RDH12, RDH5, REL, RELB, RELL2, RELT, REM1, RERG, RFFL, RFTN1, RFTN2, RGL3, RGS1, RGS10, RGS14, RGS16, RGS3, RGS8, RHBDF1, RHBDF2, RHOBTB3, RHOC, RHOD, RHOF, RHOG, RHOH, RIC1, RIDA, RILPL2, RIMKLA, RIMS3, RIN3, RINL, RLN3, RMI2, RNASEL, RND1, RNF128, RNF130, RNF186, RNF19B, RNF207, RNF225, RNF43, ROGDI, ROR2, RORA, RPGRIP1L, RPH3AL, RPRM, RPS6KA1, RRAGB, RRM1, RRM2, RSPO1, RSPO3, RTKN, RTKN2, RUFY3, RUNX3, RXFP3, RXRA, RYR3, S100A6, S100A7A, S100A8, S100A9, S100G, S1PR5, SAA1, SACK1D, SAMD4A, SAMD5, SAMHD1, SAMSN1, SAP25, SAPCD1, SAPCD2, SARDH, SASH1, SASH3, SATB1, SATB2, SAXO2, SCAMP5, SCARF1, SCCPDH, SCG5, SCHIP1, SCIMP, SCLY, SCML2, SCML4, SCN11A, SCN2A, SCN2B, SCRN1, SDC2, SDC3, SDCBP2, SDR42E1, SEC14L4, SEC23A, SEC24D, SELENOP, SELL, SELPLG, SEMA3A, SEMA3D, SEMA4A, SEMA4D, SEMA4F, SERPINA10, SERPINB9, SERPING1, SERTAD4, SETBP1, SGCD, SGMS2, SGPP2, SGSH, SH2B2, SH2D1A, SH2D2A, SH2D3C, SH2D4A, SH3BP1, SH3BP2, SH3D19, SH3GL3, SHCBP1, SHCBP1L, SHISA3, SHISA5, SHOX2, SIDT1, SIRPA, SIT1, SIX1, SIX4, SIX5, SKA2, SKAP1, SLA, SLA2, SLAIN1, SLAMF1, SLAMF6, SLAMF7, SLAMF8, SLC11A1, SLC12A9, SLC14A1, SLC15A3, SLC16A1, SLC16A11, SLC16A3, SLC17A6, SLC18B1, SLC19A2, SLC1A2, SLC1A3, SLC1A4, SLC22A15, SLC25A33, SLC25A35, SLC25A45, SLC25A53, SLC26A11, SLC28A2, SLC29A4, SLC2A3, SLC2A6, SLC2A9, SLC30A1, SLC30A2, SLC30A4, SLC31A2, SLC35E4, SLC36A1, SLC39A2, SLC43A2, SLC44A5, SLC46A3, SLC4A11, SLC4A3, SLC4A8, SLC5A3, SLC67A1, SLC67A2, SLC6A4, SLC6A9, SLC7A2, SLC7A3, SLC7A7, SLC8B1, SLC9A7, SLC9A9, SLCO3A1, SLCO4A1, SLCO5A1, SLFN12, SLIT2, SLPI, SMC2, SMIM10L2A, SMIM24, SMO, SMPDL3A, SMPDL3B, SNAI3, SNX20, SNX7, SOCS3, SORL1, SORT1, SOWAHC, SOX2, SOX4, SP110, SP140, SPA17, SPACA9, SPAG4, SPAG5, SPAG6, SPC24, SPC25, SPDL1, SPEF1, SPEF2, SPHK1, SPI1, SPIB, SPIC, SPINK2, SPINT2, SPIRE2, SPN, SPNS3, SPO11, SPP1, SPRED3, SPRY1, SQLE, SRCIN1, SRGN, SRM, SSC5D, SSPN, SSTR2, ST14, ST3GAL6, ST8SIA4, STAP1, STARD13, STAT1, STAT4, STC2, STEAP2, STIL, STK10, STK17B, STK26, STK32C, STK33, STK36, STK4, STK40, STKLD1, STMN1, STMN2, STON1, STON2, STRIP2, STX1A, STX1B, STX3, STXBP2, STXBP4, SULF1, SULT1A1, SUSD3, SUSD5, SVIP, SYCP2, SYDE2, SYK, SYNE1, SYNE2, SYNE4, SYNGAP1, SYNGR2, SYNJ1, SYT13, SYT3, SYTL1, SYTL2, SYTL3, SYTL5, TACC3, TAP1, TAP2, TAPBPL, TARM1, TBC1D4, TBC1D8, TBC1D9, TBKBP1, TBX18, TBX21, TBX6, TBXAS1, TCF12, TCF19, TCF24, TCF7, TCF7L2, TCN2, TCTN2, TDRP, TEAD1, TEAD2, TECPR1, TEKT2, TENM3, TESC, TEX14, TEX15, TFEB, TFEC, TG, TGFB1, TGM2, THEMIS, THEMIS2, THPO, THSD4, THSD7B, THY1, TICAM2, TICRR, TIFA, TIMD4, TIMP1, TIPE2, TIPE3, TJP1, TK2, TKTL1, TLCD1, TLE1, TLE2, TLE6, TLR1, TLR2, TLR5, TLR6, TLR7, TLR8, TLR9, TM4SF1, TM4SF5, TM6SF1, TMC8, TMEFF1, TMEM107, TMEM119, TMEM121, TMEM123, TMEM140, TMEM150B, TMEM151A, TMEM156, TMEM163, TMEM171, TMEM176A, TMEM176B, TMEM184A, TMEM191C, TMEM221, TMEM229A, TMEM229B, TMEM231, TMEM263, TMEM268, TMEM37, TMEM51, TMEM53, TMEM86B, TMIE, TMPRSS4, TMSB15A, TMSB4X, TMTC4, TNF, TNFAIP2, TNFAIP3, TNFRSF13B, TNFRSF14, TNFRSF18, TNFRSF1B, TNFRSF4, TNFRSF8, TNFRSF9, TNFSF10, TNFSF15, TNFSF4, TNFSF8, TNIK, TNIP1, TNIP3, TNNI3, TNS4, TOM1L1, TOP2A, TOX, TOX2, TPD52, TPD52L1, TPH1, TPSAB1, TPSG1, TPX2, TRAF1, TRAF3IP3, TRAFD1, TRAIP, TRAM1L1, TREM1, TREML4, TRIB2, TRIB3, TRIM2, TRIM46, TRIM65, TRIM66, TRIM7, TRIQK, TRPC1, TRPM2, TRPV2, TRPV4, TRPV5, TSPAN11, TSPAN13, TSPAN32, TSPAN33, TSPAN5, TSTD1, TTC16, TTC23, TTC38, TTK, TTLL5, TTLL7, TUBB3, TUBE1, TWIST2, TXK, TXNDC16, TXNDC5, TYMS, TYRO3, TYROBP, UBALD1, UBASH3A, UBASH3B, UBD, UBE2C, UBE2T, UBL3, UBXN11, UCP2, UGCG, UGGT2, UHRF1, ULK4, UNC13C, UNC13D, UNC5A, UNC5CL, UNC80, UNC93A, UNC93B1, UPP1, UPP2, USP35, USP44, USP54, VAMP5, VAMP8, VANGL1, VASH2, VASP, VAT1L, VAV1, VAV2, VAV3, VCAM1, VCAN, VDR, VEGFD, VIPR1, VLDLR, VPS37B, VPS37D, VSIR, VSTM5, WARS1, WAS, WASF1, WDFY4, WDR19, WDR31, WDR35, WDR54, WDR86, WHRN, WLS, WNK4, WNT10A, WNT6, WNT9A, WSCD2, WWTR1, XCL1, XKR5, YAP1, YES1, YPEL4, ZAN, ZAP70, ZBP1, ZBTB32, ZC2HC1A, ZC3H12A, ZC3H12B, ZC3HAV1L, ZCCHC14, ZCCHC18, ZDHHC18, ZEB2, ZFHX2, ZFP36, ZFP57, ZFPM1, ZGRF1, ZIC2, ZIC5, ZMAT3, ZMYND15, ZNF112, ZNF235, ZNHIT6, ZNRF2, ZPBP, ZPBP2, ZSCAN18, ZWILCH, ZXDC, ZYX

Column: 41467_2022_32567_MOESM6_ESM.xlsx-overlap-overlap_-_cluster_1
Caption: between AB1 and Renca was performed for cluster 1 (a), cluster 2 (b), cluster **3**  Supplementary Data 3
Genes (233): ABCD1, ACP2, ACSL1, ACVRL1, ADAP1, ADAP2, AIF1, AIM2, ANPEP, ARHGAP15, ARHGAP30, ARL5C, ATP1B3, ATP8B4, B3GNT5, BATF3, BIRC3, C1QA, C1QC, C6, CAMK1D, CAMTA2, CARD11, CCL1, CCL4, CCL8, CCR5, CCRL2, CD200R1L, CD300C, CD302, CD38, CD52, CD53, CD7, CD86, CISH, CLEC12A, CLEC4E, CLEC7A, CMKLR1, CNR2, CORO1A, CORO2A, COTL1, CSF3R, CTSE, CTSH, CTSS, CXCL16, CYBA, CYBB, CYFIP2, CYTIP, DDHD1, DENND4B, DNAAF3, DNAJC12, DNASE1L3, DOCK10, DOCK2, DOK2, DRAM1, EFHD2, EIF4E3, ENO4, ETV3, F10, FCER1G, FCRL6, FGD2, FGR, FOS, FPR2, FYB1, FYN, GBGT1, GCA, GM2A, GMFG, GNA15, GPR171, GPR35, GPR55, GRB2, GRK2, HAL, HAVCR2, HCLS1, HHEX, HPSE, HSH2D, ICAM1, IGF2BP3, IGSF6, IKBKE, IKZF1, IL10RA, IL12RB2, IL18BP, IL1B, IL21R, IL2RG, IRAK3, IRF5, IRF8, ITGA4, ITGAD, ITGAL, ITGAX, ITGB2, ITGB7, JAZF1, KCNH7, KIT, KLF8, KLRK1, LAPTM5, LCP1, LCP2, LILRA6, LPCAT2, LSR, LST1, LTA, MAB21L3, MALT1, MANSC1, MAP3K8, MAP4K1, MARCKSL1, MCEMP1, MCOLN2, MCTP2, MERTK, MFSD6L, MLLT6, MYO1F, MYO1G, NCF1, NCF2, NCOA7, NEURL3, NOD2, NRG2, NRROS, OSM, P2RY14, PDCD1LG2, PDE4B, PELI1, PHACTR3, PIK3CD, PIK3R6, PILRA, PIM2, PITPNM1, PLBD1, PLCB2, PLEK, PLEKHO2, PLPPR4, PPT2, PRKCD, PSD4, PTK2B, PTPN18, PTPN6, PTPRC, PTPRO, PYGL, RAB43, RAB8B, RALGDS, RASA4, RASGRP1, RELB, RELT, RGS1, RGS14, RHOG, RHOH, RPRM, RUNX3, SATB1, SCARF1, SDC3, SEMA4A, SEMA4D, SHISA5, SLAMF7, SLC11A1, SLC15A3, SLC2A9, SNX20, SPI1, STRIP2, SYK, SYNGR2, SYTL3, TBC1D8, TBC1D9, TBXAS1, TCF7L2, TEX14, TICAM2, TIPE3, TLR1, TLR6, TLR9, TMEM123, TMEM229B, TMEM51, TMEM86B, TMSB4X, TNF, TNFRSF14, TNFSF10, TPSAB1, TREML4, TRPV2, TXK, TYROBP, UBASH3B, UCP2, UNC13D, UNC93B1, VAMP8, VAV1, VCAM1, WAS, ZFP36, ZYX

Column: 41467_2022_32567_MOESM6_ESM.xlsx-overlap-overlap_-_cluster_2
Caption: between AB1 and Renca was performed for cluster 1 (a), cluster 2 (b), cluster **3**  Supplementary Data 3
Genes (242): ABCB9, ACSBG1, ACSS1, ADAM19, AHRR, ARHGEF1, ARHGEF6, ARMC3, ARMC7, ASRGL1, ATCAY, ATP13A2, ATP2B2, ATP6V1G2, AVPR2, B3GALT5, BCL11B, CARMIL2, CBFA2T3, CCDC148, CCDC30, CCDC92, CCL5, CCR8, CD101, CD2, CD22, CD226, CD247, CD27, CD28, CD300A, CD3D, CD3E, CD3G, CD4, CD40LG, CD6, CD79B, CD84, CD8A, CD8B, CD96, CERS4, CIB2, CLEC1B, COL20A1, COLQ, COMP, CPNE7, CRACR2A, CRMP1, CRTAM, CTLA4, CXCL13, CXCR3, CXCR4, CXCR5, CXCR6, DAPK2, DGKZ, DKKL1, DLGAP3, DNAI7, DSCAM, ETNK2, FABP5, FADS6, FAHD2A, FAM107B, FAM117A, FAM124B, FAM222A, FAM78A, FASLG, FBXW10, FCRL1, FFAR1, FRMPD1, GABBR2, GALNT6, GARIN3, GIMAP1, GIMAP4, GIMAP5, GIMAP6, GIMAP7, GIMAP8, GNG2, GNPDA2, GPR160, GPR162, GPR174, GPR68, GPRIN3, GRAMD1B, GRAP, GZMK, HCN3, HCST, HEATR9, HOOK1, HVCN1, ICOS, IFITM10, IGSF9B, IKZF3, IKZF4, IL12A, IL18R1, IL21, IL27RA, IL9R, ILDR1, INPP4B, INSM1, IRAG2, ITK, JAKMIP1, KCNA2, KCNIP2, KCNJ10, KDM4D, KLK8, KLRC1, KLRC2, KLRC3, KLRD1, KNDC1, KSR1, KSR2, LAG3, LAT, LCK, LEF1, LFNG, LTB, LTK, LY9, LZTS1, MANEAL, MBP, MCOLN3, MFNG, MINK1, MMEL1, MYO3B, NCALD, NCOR2, NDNF, NINJ1, NMB, NPHS2, NRN1, NTNG2, NTRK3, NYX, OPRD1, ORAI2, PDCD1, PDE4D, PIGZ, PLA2G2D, PLXNC1, PPFIBP2, PPM1N, PPP1R16B, PPP2R2C, PREX1, PRKAR1B, PRKCH, PRKCQ, PRKCZ, PRRT1, PSD2, PTPRCAP, QPRT, RAB11FIP4, RAB26, RAB37, RAB39B, RABGAP1L, RASAL3, RASGEF1A, RASGRF2, RBL2, RFTN1, RGS10, RGS16, RGS3, RILPL2, RIMKLA, RIMS3, RNF186, RYR3, SAP25, SCG5, SCN11A, SCN2B, SDCBP2, SGSH, SH2D2A, SIDT1, SIT1, SLAIN1, SLAMF1, SLC17A6, SLC1A2, SLC22A15, SLC2A3, SLC4A8, SMIM10L2A, SNAI3, SORT1, SPEF2, SPIC, ST14, STAP1, STKLD1, SUSD3, SYTL1, TBX21, TCF7, TESC, TG, THSD7B, THY1, TKTL1, TMC8, TMEM163, TNFRSF18, TNFSF4, TOX, TOX2, TSPAN32, TTC16, UBASH3A, UBXN11, WSCD2, ZAP70, ZDHHC18, ZPBP

Column: 41467_2022_32567_MOESM6_ESM.xlsx-overlap-overlap_-_cluster_3
Caption: between AB1 and Renca was performed for cluster 1 (a), cluster 2 (b), cluster **3**  Supplementary Data 3
Genes (282): ACOT6, ACSM3, ACSS3, ADAMTSL3, ADAMTSL5, ADARB1, ADGRA3, ADGRG2, ADGRL2, ADGRL3, ADH7, AGBL2, ALDH1L2, ANK3, ANKS1B, ANLN, AOX1, ARHGAP24, ARHGEF17, ARHGEF19, ASNS, ASPA, ATF5, BAIAP2L1, BCAT1, BICD1, BMPR1A, BNC2, BOK, CALD1, CAMK2N2, CAPS2, CAV2, CC2D2A, CCDC120, CCDC136, CCDC170, CCDC68, CCND1, CDC42BPA, CDH2, CDKL5, CFAP69, CGNL1, CHAC1, CLCA1, CNTNAP1, COL11A1, COL13A1, COL4A5, CPE, CPNE8, CRABP1, CRYZ, CTF1, CTH, CTNNAL1, CTTN, CX3CR1, CYP2U1, DCBLD2, DDR2, DHRS9, DKK2, DLG5, DMWD, DNAI3, DNAJC22, DNAL1, DNM1, DPF1, DYRK4, DZIP1L, ECHDC3, EDIL3, EFEMP1, EFNA4, EFNA5, EMP1, EMP2, EMX2, EPB41L1, EPHA2, EPHX1, EPN2, EPS8L2, ERBB2, ETV1, ETV4, EVA1C, EVC, EVC2, FAH, FAM171A2, FAT1, FBLIM1, FDPS, FEZ1, FHIP1A, FLNC, FOXF1, FOXL1, FRK, FSD1L, FSTL3, GAP43, GCHFR, GLIS2, GLT8D2, GREB1, GSS, GSTM2, GSTO2, GULP1, HIPK4, HOXA10, HOXA11, HOXA2, HOXA3, HOXA5, HOXA6, HOXA7, HOXA9, HOXB5, HOXB7, HOXC10, HOXC5, HOXD10, HOXD11, HSD17B7, ICA1L, IFT56, IGF2BP1, IGF2BP2, IGFBP6, IGSF10, IL11, IL17RC, IRAG1, ISLR2, ITGB5, JRK, KANK1, KANK2, KCNK2, KCTD15, KIRREL1, KLC3, LGR6, LMO1, LMO7, LRRC27, LRRC8E, LTBP1, LTBP4, LUZP4, LYNX1, MAGED1, MAOA, MAP6, MECOM, MGST2, MLPH, MMP28, MPDZ, MPZL1, MTCL1, MTMR11, MXRA8, MYBL1, NAV3, NCKAP1, NDST3, NEDD4, NHSL1, NOL3, NQO1, NTN4, NUMBL, P3H4, PAK3, PAM, PARD3, PARVA, PBX1, PCDH10, PCDHGC5, PCOLCE, PDLIM7, PDZD7, PHLDA3, PIR, PKD2, PLAG1, PLCB1, PLCD3, PLCH1, PLEKHH3, PLOD2, PLS3, PLXNA3, PPFIBP1, PPP1R13L, PRKG2, PRRG4, PSD3, PTGFR, PTGR1, PTGS1, PTPN14, RAET1E, RASL11B, RDH10, RGL3, RHBDF1, RHOBTB3, RHOC, RHOD, RNF207, ROR2, RTKN, RXFP3, SAMD4A, SARDH, SCHIP1, SCRN1, SERTAD4, SGCD, SH2D4A, SH3D19, SH3GL3, SHOX2, SIX4, SLC1A4, SLC30A4, SLC35E4, SLC5A3, SLC6A9, SPAG4, SPHK1, SPIRE2, SPP1, SQLE, SSPN, STK36, STMN2, STON1, STXBP4, SYDE2, SYNE2, TCTN2, TEAD1, TEAD2, TENM3, THPO, THSD4, TJP1, TLE2, TLE6, TMEM151A, TMEM184A, TMEM53, TOM1L1, TRIB3, TRIM66, TRPC1, TTC23, TWIST2, UNC13C, USP54, VANGL1, VEGFD, VLDLR, WASF1, WDR35, WLS, WNK4, WNT10A, WNT9A, WWTR1, YES1, ZC3HAV1L
